Paper: PMC8559456
Source: Rummagene, which extracts columns of genes from supplementary tables. Genes are given as human symbols even where the study used another organism, and not in the table's order.

Column: CAM4-10-7804-s001.docx-0-Genes
Caption: the top 3 of these genes (TP53, TNN, MUC16) were used for analysis (Table **S1**)  Table S1‐S3  Click here for additional data file
Genes (20): TP53 CSMD3 MUC16 FGFR3 EP300 RYR2 KMT2C KDM6A PIK3CA ARID1A STAG2 FAT4 MACF1 HMCN1 KMT2D FLG SYNE1 TNN RB1 ATM

Column: CAM4-10-7804.nxml--M
Caption: frequently observed in 363 samples of BLCA with CNV data in TCGA database (Figure **2**)  Different CNV patterns of m6A regulatory genes and three frequently mutated genes occurred in BLCA samples (n = 363)EraserFTOWriterMETTL14METTL16RBM15WTAPZC3H13ReaderYTHDF2YTHDF3YTHDC1YTHDC2Mutated genesTNNMUC16
Genes (13): YTHDC1 YTHDF1 METTL3 YTHDF2 YTHDC2 METTL16 YTHDF3 ZC3H13 WTAP METTL14 FTO RBM15 ALKBH5

Column: CAM4-10-7804.nxml--Unnamed_0
Genes (12): TNN YTHDF3 WTAP YTHDF2 RBM15 ZC3H13 METTL14 YTHDC2 MUC16 FTO YTHDC1 METTL16
